Paper: PMC12137754
Source: Rummagene, which extracts columns of genes from supplementary tables. Genes are given as human symbols even where the study used another organism, and not in the table's order.

Column: 41467_2025_60461_MOESM4_ESM.xlsx-Figure5d-Unnamed_2
Genes (20): ABCD4, ADGRG7, ARFGEF1, BUB1, DRG1, HDGFL3, HSH2D, IDO1, KHSRP, LUC7L3, MRPL49, MRPS35, MYOF, PKM, RPL29, SPATA17, VPS4B, WWC1, ZBTB35, ZNFX1
